Paper: PMC10787015
Gene lists read by software from the paper's tables and supplementary files (Rummagene). Names were converted to human gene symbols, whatever the organism studied; row order is not kept.

Column: mmc10.xlsx-Lung_cancer_GWAS_SNPs_involved-Unnamed_10
Caption: Supplementary Table S4Lung cancer related GWAS SNPs and those involved in chromatin interactions
Genes (33): IREB2 FHL2 CHRNA5 P2RX3 GKN1 RAPGEF4 RTN4RL2 CLPTM1L HYKK PSMA4 INSC IL40 H1-3 ADGRL2 C1S NRG1 CSK H4C8 TMC8 ZSCAN9 CRTAC1 PFN2 SLC43A1 ZSCAN31 ZNF391 RYR3 TP53BP1 EPB42 SMAD6 H4C2 ZKSCAN4 H4C4 SYNGR2

Column: mmc9.xlsx-LUAD_survival_risk_genes-Top_100_LUAD_survival_risk_genes_from_GEPIA_database
Caption: Supplementary Table S3Top 100 LUAD survival risk genes and those involved in chromatin interactions
Genes (87): KIF18A ESYT3 CKS1B STEAP1 INTS7 KRT6C AVEN SKA3 LDHA STRIP2 NEIL3 INPP5J KNL1 TK1 IGFALS ZNF207 DEPDC1B PITX3 OIP5 EXT1 ANKRD65 EIF3M ANLN TMEM125 IL1R2 H2AZ1 RUVBL2 IRX5 HJURP TLE1 UBE2V2 GTF3C6 BUB1B TFAP2A PKMYT1 PTGES3 PRMT8 CLEC12B METTL5 HMMR MRPL13 PWP1 CENPU SLC25A42 RRM2 H2AX FKBP4 PSMA1 SSBP1 PLK1 MTHFD1 B4GALT1 BTK SLC2A1 CCT2 C1QTNF6 GNPNAT1 CDK1 S100A16 PERP S100A10 ECT2 KLRG1 ERO1A PFKP LYPD3 CCNB1 TUBA1C P2RY8 MZT1 ZC3H12D DRP2 TACC3 PSMC6 KCNF1 GNG7 SACK1D CKAP4 SCML4 SNTG2 CCR2 CCNA2 DKK1 DNAJB4 SLC16A3 DYNLL1 KREMEN2

Column: mmc9.xlsx-LUAD_survival_risk_genes_involv-Table_S3_Top_100_LUAD_survival_risk_genes_and_those_involved_in_chromatin_interactions
Caption: Supplementary Table S3Top 100 LUAD survival risk genes and those involved in chromatin interactions
Genes (71): ANLN CLEC12B INPP5J CCT2 TLE1 ERO1A GNPNAT1 KLRG1 PWP1 LYPD3 CENPU KREMEN2 B4GALT1 METTL5 PRMT8 MZT1 HJURP SLC16A3 OIP5 KIF18A PTGES3 EIF3M LDHA S100A16 DKK1 SLC2A1 H2AX CKS1B MRPL13 SNTG2 KNL1 SSBP1 BUB1B MTHFD1 UBE2V2 PKMYT1 PFKP DEPDC1B EXT1 KCNF1 S100A10 SKA3 TK1 ZNF207 RRM2 CCNB1 DYNLL1 C1QTNF6 CKAP4 CCNA2 SLC25A42 TUBA1C INTS7 RUVBL2 FKBP4 PSMA1 IRX5 BTK HMMR PSMC6 GTF3C6 SACK1D NEIL3 PERP ECT2 H2AZ1 TACC3 PLK1 STEAP1 AVEN DNAJB4

Column: mmc8.xlsx-lung_cancer_genes-Lung_cancer_oncogenes_and_tumor_suppressor_genes_from_the_Network_of_Cancer_Genes
Caption: Supplementary Table S2Lung cancer genes and those involved in chromatin interactions
Genes (203): U2AF1 GRM1 CDH11 CDC25C TMEM132D OR10G7 ADGRB3 RIT1 HCN1 KLHL5 PAX5 EYS KDM6A NTRK3 ERBB4 TP53 CSMD3 TBX22 MUC16 KMT2D BRD3 PASK IL1A RELN ROS1 FOXE1 EP300 TP73 COL11A1 ZFHX4 KDR ZNF521 CMTR2 EPRS1 PKHD1 TLR4 UBA6 USP29 ATXN3L WIF1 NFATC2 ZDBF2 CRACD CTNNA3 MNAT1 GOPC NCAM2 PTGFRN MET PPP3CA FANCM COL12A1 ZFHX3 SMAD4 TFAP2D CDYL GLI3 KIF27 RBM10 FAT4 TRHDE SLIT2 LYRM9 ALMS1 FMN2 KMT2C ATRX ARID2 KEAP1 LRRC7 ABCB5 TKTL2 GRM8 INHBA TDG RUNX1T1 COL22A1 STK11 APC ARHGAP35 SPATA18 FAM133A KHSRP NTRK1 PLSCR4 NF1 SLURP1 DOT1L ZMYM2 HEPACAM2 HLA-A SMARCA4 CATSPERT EGFR BCLAF1 CCR5 CTIF CTNNB1 NSD1 LRP1B SLC6A2 DNAH3 ZMYND10 ADGRL3 CDKN2A OR11L1 SLC7A13 APLNR KIF21A PIK3CG ASPM SPHKAP GRIK3 PRDM9 FGFR4 CNTNAP2 FBXW7 SATB2 CDH10 KRAS XRN1 CMKLR1 ARHGEF12 BAZ2B DACH1 RGS7 HRAS FGFR3 PIK3C2B CACNA2D1 ERBB2 FAT1 MAP2K1 MKI67 FLT3 COL4A2 STIM1 RB1 PRKAB2 CREBBP JAK2 PAK3 GNAS BRAF VCAN EPHA3 PPP1R3A ARID1B NRG3 RASA1 DIP2C NOTCH1 LRRIQ3 NAV3 BRCA1 DNER IRF6 FPR1 P2RY8 CCKBR CBL EPHA5 NRAS TUBA3C SLC38A3 ITK CD1B TNN ROBO2 MGA EPB41L3 ATM FOLH1 KARS1 PTEN CUL3 RAF1 PDYN ZEB2 PPP2R1A NLRP3 PTPRD ATF7IP PIK3CA ZNF479 RASSF8 PTPRU PDGFRA LTK ELAVL2 ARID1A PTCH1 PCDH11X RIMS2 MKRN3 ZNF536 ADCY1 MCHR2 XPNPEP2 NFE2L2 OR5B17 SETD2 PDIA4

Column: mmc8.xlsx-Lung_cancer_genes_involved_in_c-Table_S2_Lung_cancer_genes_and_those_involved_in_chromatin_interactions
Caption: Supplementary Table S2Lung cancer genes and those involved in chromatin interactions
Genes (118): RB1 VCAN EPHA3 NTRK1 PDIA4 PTEN CMTR2 RASA1 NF1 XRN1 KHSRP CCKBR RUNX1T1 RASSF8 PPP2R1A KIF27 ATRX SATB2 KARS1 PPP3CA BCLAF1 PIK3CA MGA CD1B SMAD4 SMARCA4 NSD1 HRAS CTIF PRKAB2 STIM1 NFE2L2 MAP2K1 COL12A1 RGS7 MKI67 ARID1B MET COL22A1 NRAS DNAH3 UBA6 SLURP1 TP53 MNAT1 ASPM HLA-A CBL TDG FGFR3 CRACD RAF1 ZMYND10 CDC25C ZMYM2 KEAP1 ARID2 NTRK3 ATF7IP DNER BAZ2B KIF21A EPRS1 FAT4 SLC7A13 NOTCH1 STK11 DOT1L FAT1 WIF1 HEPACAM2 GOPC ADGRB3 EGFR ERBB2 COL11A1 CUL3 FANCM ZNF536 JAK2 EP300 KRAS RELN ATM FOXE1 GNAS ITK KMT2D KMT2C FGFR4 CREBBP INHBA LYRM9 ARID1A PTPRU PIK3C2B ZFHX3 RIMS2 RBM10 NFATC2 ERBB4 CTNNA3 GRM8 PASK PDGFRA CACNA2D1 KLHL5 SETD2 BRCA1 KDM6A APC BRAF ZDBF2 ARHGEF12 BRD3 ALMS1 PLSCR4 RIT1
